Paper: PMC12332022
Source: Rummagene, which extracts columns of genes from supplementary tables. Genes are given as human symbols even where the study used another organism, and not in the table's order.

Column: 41598_2025_Article_13992.nxml-Table_1-Gene
Genes (18): PLAUR ANGPTL4 TLE1 PIK3R1 PTRH2 CEACAM6 CDKN3 CSPG4 NTRK2 ABHD4 BIRC5 EGF CEMIP PDK4 CEACAM5 STAT3 BAK1 PHLDA2
